Source: Rummagene, which extracts columns of genes from supplementary tables. Genes are given as human symbols even where the study used another organism, and not in the table's order.

Genes (6): CCR7, CD27, CD4, CD8A, IL4, TNF
Column: 12916_2016_683_MOESM1_ESM.xlsx-Sheet1-Unnamed_2

Paper: PMC5034532
